Source: Rummagene, which extracts columns of genes from supplementary tables. Genes are given as human symbols even where the study used another organism, and not in the table's order.

Genes (14): CCR2, CCR5, IL1A, IFNG, CCR6, C5, VEGFA, IL5, IL17C, AIMP1, CCL3, IL1RN, IL10RB, TNFSF13B
Column: v1.xml-TABLE_III-Gene

Paper: PMC5346343
